Source: Rummagene, which extracts columns of genes from supplementary tables. Genes are given as human symbols even where the study used another organism, and not in the table's order.

Genes (10): CADM4 ETS2 KDM6B MAPK15 MEN1 RARG SENP3 TXNIP VEZF1 YWHAB
Column: cimb-45-00301.pdf-0-Gene_Symbol

Genes (6): CADM4 ETS2 KDM6B RARG TXNIP VEZF1
Column: cimb-45-00301.pdf-1-Unnamed_0

Paper: PMC10297253
